Paper: PMC10710756
Gene lists read by software from the paper's tables and supplementary files (Rummagene). Names were converted to human gene symbols, whatever the organism studied; row order is not kept.

Column: sj-docx-3-tan-10.1177_17562864231211077.docx-7-Gene
Caption: sj-docx-3-tan-10.1177_17562864231211077 – Supplemental material for Single-cell profiling reveals preferential reduction of memory B cell subsets in cladribine patients that correlates with treatment response  Click here for additional data file
Genes (232): GATM, DDX43, AAK1, CCDC187, RSAD2, TRPV3, GUCA1B, KCNN4, TESC, SYBU, ABCC4, GNAO1, CD70, SCN5A, AIM2, SOX4, BUB1B, HMOX1, RHOBTB1, VENTX, LEF1, CCNP, CLEC11A, MYO5B, DND1, NEIL1, SNED1, UACA, NR3C2, H2AC25, ETV7, IKZF2, TLE3, RBM47, NINL, RORA, PLXND1, CNR1, TLCD4, CECR2, CD226, FCGBP, HFE, RAB31, RGPD2, SLC25A23, RGS7, MAGI3, KCNH2, COL4A3, AKAP6, DUSP16, ANKRD50, MEX3A, IL5RA, ITGA3, VSIG1, BLVRA, MYO7B, CORO2B, KLK1, CALCRL, TRIM58, GNG11, RHOBTB3, OSCAR, ZNF804A, SCRN1, TLR8, STEAP3, NEDD4L, RGL3, SNX15, TEX9, SECTM1, TFEC, CD300LF, IL2RA, PAPLN, LGALS1, NEXMIF, PXDC1, CREG1, CD300A, KCNG1, HHAT, ADCK5, BAIAP2L1, C1QTNF12, NINJ1, FCGR2A, ILDR1, NREP, RAB11FIP5, TMEM273, LCP2, TOX, CHAD, HHIPL2, DEGS2, ARHGAP31, PRKD1, PTPRF, SERPINB6, CPVL, RASSF6, ATXN1, CYFIP1, TSHZ2, MARK1, GRIK3, NEO1, SNTG2, NECTIN3, ATP13A4, DAPK2, FGL2, ZBTB32, MAP7, TAS1R3, GDF7, CDC14B, FCGR2C, RET, ARRDC4, WWC1, SIRPA, MNDA, JAM3, CKAP4, SPTBN2, SLC15A2, KIF1C, TNFSF9, RAPGEF5, CALHM2, CD27, HDGFL3, GATD3, ITGB1, MDGA1, AMY2B, TENM4, RGS10, COL4A4, VANGL2, AQP3, DUSP6, BMP8B, ALPL, PTPRG, BTNL9, TTC28, TBCE, GPR55, ARMH1, TCEAL4, PCBP3, COCH, TCF7, CAPN2, DPPA4, MCOLN2, SERPINE2, TNR, ZMIZ1, NRCAM, GPSM1, TNFRSF18, CD1A, GDPD5, SLC22A15, CYP1B1, SLCO4C1, ATP2B4, BAHCC1, KANK1, JHY, SSPN, PLXDC2, STX11, ESPNL, ST7, KCNAB3, DNAJC5B, TBC1D12, AFDN, SPIN3, NLRP3, EPB41L4A, CD3E, RIMBP2, ROBO1, TNFRSF13B, FBXO2, PLAG1, SAMD12, TRERF1, DYSF, EGR1, PON2, RBM44, CRMP1, KCNE3, DAZL, ADAMTS10, RAB4B, KIAA0319, MAST4, ANK3, CLEC7A, CLEC4C, MID2, BCAS1, NETO1, ADGRE2, PRKCA, DHCR24, NLGN3, TNFRSF8, CHL1, SYN3, AGAP3, LSR, PWP2, CAMK2N1, RGS16, SMIM5, BHLHE41, BMF, CRIP2, DPY19L2
